Gene lists read by software from the paper's tables and supplementary files (Rummagene). Names were converted to human gene symbols, whatever the organism studied; row order is not kept.

Genes (1857): GPBP1, GMPPA, PARM1, GOLPH3L, CYBC1, KCNIP4, LACTB, ATG3, ETFRF1, FCGR2A, ARL8A, NAP1L2, SGSH, MAPRE3, PGAP1, NTSR1, KIF1A, SMPX, CDK2AP2, RNF208, LSAMP, TWF1, KLHL26, C1orf21, FOXP4, SRRM3, ZSCAN9, CRNKL1, PMP2, HNRNPH3, UBXN11, AP1B1, MRTFA, SLCO1A2, RAB24, H2AC6, HNRNPA2B1, WDR24, SLC43A2, PABPC4, NCS1, CDK5R2, CNOT7, LRRC14, POGLUT1, AP2S1, RAP1GDS1, TNPO2, DUSP15, LDHD, COL12A1, HSPBP1, ASB6, HECTD4, GOPC, SEC61B, SDF2, ATN1, PSMC3, EPN1, GYS1, CHRNB3, MRPL12, GABRG1, GABARAPL2, PPCDC, NAT14, CHIC1, SREK1, PPP2R5C, TRAPPC8, ACBD4, DDIT3, NCLN, DNAJA4, SGK1, LGI3, KANSL1, TENT4B, EFHD2, LGALS1, ERCC5, FXR2, ZBTB18, DCLK1, STOML1, ZZEF1, HCFC1R1, ANGPTL4, CHORDC1, CLSTN3, MRPL18, NFS1, LIN7A, DOCK10, SIAH2, GIPC1, ANKRD52, GUK1, BEND4, AP2M1, STRN3, TESMIN, FBXW5, RGS19, TRIM32, DYNLT3, DPP6, ZMIZ2, PTPA, FADS6, MORF4L1, GSTO1, SLIT2, MADD, BEX4, DENND2A, BEND6, DNASE1, DOHH, BRSK1, GATD1, GET3, CNIH2, SYNGR1, INTS8, AMFR, ENGASE, PHF10, FLNA, OSBPL11, PCNP, CARD19, TUSC3, LINGO1, NELFB, KANK4, GRAMD1A, CELF3, CCDC92, PAG1, SEC11C, TPBG, SLC35F6, EPB41L1, ZNF331, CDC37, PRR18, RASGEF1B, DUSP26, NCDN, ZNF503, ZNF440, SPTBN1, SUGP1, DPP10, RPA3, DLG4, NCOA7, SPPL2B, DUSP1, ABCA3, TAF13, CSTF2T, RABAC1, PWWP2B, CHAC2, TMEM70, NAGLU, RPL38, PDE4A, RHEB, RAB37, DDIT4, SPP1, CLIC4, ANAPC13, B3GAT2, ZHX1, SLC25A29, AHNAK2, PPP1CB, SPHK2, SLC35F5, EEF1A2, CLDND2, RP9, RPL27, CISD2, TNFSF13B, TCF4, ACSL1, CPTP, LAMTOR1, AP1S1, DGKZ, VPS51, ADD2, ADAM15, CHD5, SLC4A3, DAPK3, CLPTM1, GPI, EIF4E3, HNRNPA1, TIMM17B, U2AF2, ME1, RPL15, FANK1, CREBRF, EIF5A, TRIQK, TLE5, PHB2, KDELR1, PCMTD2, PPDPF, SCN1A, PGR, USP30, PEBP4, HMG20B, COXFA4L2, AKT1S1, CLVS2, SLC10A4, EVI2A, RANBP2, LMTK3, LIAS, VAMP3, DDA1, MED24, CLTC, ATRX, SHQ1, ZFAND5, ADCYAP1R1, NECAB3, DNAJA1, GPAT4, SLC6A8, GPR108, DNAJC17, TMEM141, ANAPC1, YIF1B, MAF1, NINL, SARAF, CSPG5, DUSP7, TMCC3, TTC9C, AHSA1, ARFGAP2, SORL1, SOD1, RUFY3, HSPA5, TMEM130, NDUFA10, SMARCB1, ASRGL1, RIPK2, OTUD1, SOCS4, DDB2, MYO15A, FAM43A, PSPH, TMEM255A, RRP12, STX1A, LSM4, LGR6, HSPA4, CPLANE2, LONRF2, PCNX2, SLBP, DLG2, AMD1, MFSD6, SCAMP5, PPP1R37, GPN1, ACCS, PATJ, PRP4K, DYNLL2, FAM219A, RAB3D, PDLIM7, LIMD2, RPL35A, TOMM40, FNDC10, CACNA1H, CCT2, CRYAB, PNRC1, NPM2, SYNPO, DPP7, GIT1, TMEM134, MAPK8IP3, FPGS, CHD3, SUCLG1, TCEAL9, ABHD8, LTBP3, TRAPPC14, COX7B, EPS8L2, ZBTB1, GTF2F1, DKK3, ST3GAL3, ARHGAP21, NARS1, RPS25, SH3BGRL, SAMD4B, IFITM10, LGI1, GPRASP1, CHRNB2, RRP1, NFRKB, RMND5A, SERPINE2, NAP1L1, CIZ1, JPH4, SON, DPM2, C17orf67, YKT6, ZNF385A, PRMT7, IGF1R, MTSS2, ATXN7L3, CHRNA2, NPDC1, PPARA, YBX1, RUNDC3A, SMYD5, ZBTB21, NOL3, GABRG2, TDP2, MLH3, G3BP1, RGCC, KDM3B, ALKBH5, SPTBN2, IL6ST, RPL4, ASTN2, GPR3, SLC2A8, ERI3, FLOT2, SMG6, RAB11B, RNF24, RPLP0, PDCD4, RPL12, RPS26, WTAP, MVD, DNAJB1, WIPF1, ATG2A, GFM1, TOP1, ZBTB11, RBFOX2, DDX49, SNCB, NACC1, LRRC4B, MFAP3L, TPGS1, MARK2, CCP110, MRPL23, AP3B2, TMEM8B, PKN1, MAP2K1, SUCLG2, RNF157, HSPA12A, NOL6, ZCCHC12, TCP1, APC2, SYBU, PNMA3, DRC4, B3GALNT1, INO80E, MAST3, PURB, IQSEC2, TMEM50B, HYCC1, HSPD1, NABP1, ETV5, HDGFL2, RMC1, CCAR1, FAIM2, PNPLA8, TMEM129, APH1A, PHKG2, CBLN1, DCAF15, DGCR6, CEBPG, CAND1, CTU1, MTMR4, RASA2, KIDINS220, TESK1, KCNC3, FSD1, MINK1, CGGBP1, SLC39A6, NAP1L3, ABCB8, CACNA2D3, KCNJ10, KGD4, C6orf89, HSBP1, WDR13, SLC38A12, CPNE7, PRDX6, RPL28, ARL6IP5, PTGES2, STXBP3, MECR, CORO2A, ANKRD24, CLASP2, BCLAF1, DHRS11, ANO8, S100A1, PITPNM1, NUPR1, ZEB1, MEPCE, MPP2, PIANP, TMEM63C, GATM, DENR, RPL37, CD99L2, RPS4X, LDHA, GNAQ, ABCA2, ATP6V1G1, EYA4, NOS1AP, AR, ASAH1, CDC5L, DIRAS1, TMEM263, TSGA10, CHMP1A, INSR, DUSP4, ERVK3-1, NKAIN2, DMPK, REV3L, RNF167, PPT1, ATP1B3, REEP5, CACNA1G, IDI1, HINT1, IGFBP6, BRMS1, ADCYAP1, MAP3K21, FSTL3, QRICH2, MRPL33, STC1, TMUB1, GATD3, SNRNP70, ZFP36L2, CPLX2, LYRM9, DERL3, USP21, CTSS, AKR1B1, CIC, EVL, EIF4A3, PCSK7, LMF1, TMEM160, NECTIN2, TNS1, TULP4, ICE1, BABAM1, FANCL, RBM3, ISCU, OTUD5, RAPGEFL1, ZBTB38, SLC67A1, IFNGR2, DNAJC22, FAM174B, UHRF2, FASTK, CELSR3, ZNF516, UMAD1, GRSF1, NTN1, HSPH1, ARF5, VDAC3, TMTC4, MAT2B, ZNF441, S100A10, DNAJB14, TBCA, PRRT2, TRPC4AP, ASCC1, PIKFYVE, SPATS2L, GAS2, ARL6IP1, MRPS33, RAB26, TMEM101, PTPRG, GRIN1, RAB1B, SIX4, KLHL32, FN3K, SLC7A11, C1orf159, PCM1, GNG5, OS9, TPT1, SMIM26, S100A6, PFN1, CPNE5, DEAF1, USP47, NR3C1, HRAS, COXFA4, RHOJ, KNDC1, SYCE3, CNIH1, EPHX2, TCF25, ITPR1, PLCB4, ZFP1, PDHA1, EGLN1, RGS2, CRACR2B, JADE1, NFKBIB, UTP25, RYBP, ANLN, ZNF771, UROS, TCEAL1, ESF1, PLEKHJ1, PAK3, CALB1, SMG5, MINPP1, HIBCH, SFXN5, TBKBP1, IFT52, PDCD2, CCDC69, TCEAL6, PRKCD, TSPYL4, UBC, TAAR5, USP20, CYTH1, TOMM7, CACNA2D2, NKX3-1, HERPUD1, NFE2L1, CLDND1, CYB5R1, ABCF3, SART1, SNPH, RNF220, ZNF782, PLEKHA6, ACD, IGLON5, GTF3C6, PCBP3, LRCH4, SYP, ACP2, MDGA1, UXT, GIGYF2, LAMA5, ATG5, ARHGAP5, ERO1B, CCNA2, PCSK1N, GRIN2A, PLXDC2, NPRL2, GTF2I, NCOR1, IMPDH1, CA2, LPO, BCL2L1, PIR, FOXP2, MAN2A2, ABAT, HLA-DRB1, RADX, SLC6A3, PLCD1, MTMR10, PHC2, EIF4G1, CCDC106, CLUH, FAM110C, KLHL12, BAG3, NCBP2, CLVS1, REXO1, LRP1, LRRC42, BLOC1S1, PER2, RNF152, HSPB1, TM2D3, CADM3, PDIA4, ATF3, TBCD, SMIM45, COMTD1, TPPP, SMARCA4, PRDX3, TECPR1, RFNG, HUWE1, C19orf25, UGT8, SNRNP48, PRPF39, RERG, SLC7A14, GPRASP3, CD276, DNM1, NAP1L4, HDAC9, NFATC2IP, EGFL7, UQCRFS1, RGS16, DNAJB4, DMAC2L, TMED4, EN1, CYP27A1, TMEM59, PAXX, C3orf18, CISD1, RPL39, MAST2, DNMT1, SLC2A6, PPP2R1A, ZC3HAV1, CALN1, PPFIA3, EIF3H, RAPGEF1, TMEM59L, TMEM109, ARAP1, SMAD1, PES1, CARMIL2, KTN1, TMEM234, STK11, NTM, ELAPOR2, SOS1, PTMS, LAPTM4A, AGPAT3, ARL2, KCNJ9, PEMT, VPS13D, ATP6V0A1, KIF5B, TRABD, GJB1, MARCKS, SFXN3, CEBPZ, NOP10, DENND11, VPS28, TOM1, MCOLN1, NF2, ACHE, DLK1, MAP1LC3A, RASSF5, MAP7D1, MYOM1, CAP2, ZNF32, CBFA2T2, ZCCHC8, PKDCC, TBL3, LRP11, PTP4A1, MAMSTR, TSPAN12, HACD3, VPS18, ATG4B, PALLD, VPS53, NECAB1, PDXK, PDIA2, IL33, FBXO28, OXCT1, OTUB1, GRIA3, SPOCK2, GRK6, TNK2, JMJD6, RAD23A, MPC1, PLD3, UBQLN4, PRKCZ, RANBP6, KLHL24, GFUS, YWHAB, ZFC3H1, REEP6, STK25, SOCS6, AGAP2, SH3GLB2, UBXN6, LRRC58, AMER3, HPF1, TOGARAM1, SFT2D1, PTGDS, PALM, PPFIA4, ANKMY2, PPP1R11, XPO1, ZMAT1, PDE5A, AUH, GIGYF1, DOCK11, PLXNC1, KCTD2, UBALD1, TMEM198, BCL11B, SAMTOR, INPP5J, USP5, SCRT1, NHLH2, GSK3A, SELENOW, GRIA1, SCAF1, COMMD4, ZNF358, ACAT2, TMPRSS3, ZNF512B, CASKIN1, DNTTIP2, SEMA3F, ANKRD12, SRCIN1, ARL4C, TRPM7, THBD, SEZ6L, SH2B1, EBF3, NRIP3, PGK1, BUD23, MCRIP2, PPP5C, EHBP1, PRRC2B, DUSP8, GGT5, SF3B1, CDH2, CSRP2, LRSAM1, CNR1, H4C3, GNB2, IP6K2, TTYH1, MANF, WNK2, PRMT8, ACSL3, CCDC124, SLC39A11, ABHD12, RBP4, SERPINH1, CCSAP, PCSK2, TEF, TCEA2, GGPS1, RHPN2, NECAP1, PPIP5K2, RAB14, ACAP2, FOXN2, NHERF2, VCL, LACTB2, PCYT2, POLR2E, SYT5, DOK5, NDUFA6, C2orf68, WNT3, CDC34, PPP2CB, HNRNPDL, CDIPT, AFF4, PLA2G6, DNAJC24, TRMT112, SOAT1, ELAVL4, SYCE1L, GPR26, G0S2, DCC, SHISA6, AP1S2, MRPL28, ATF4, CMC1, PDZD4, SCG5, PAQR6, WDTC1, METTL22, YIPF2, GPX4, SRRM2, MAP3K10, URM1, KLHL2, ABR, PEX16, CLCN7, TXNL1, RAD50, PACS1, MACO1, TMBIM1, FAM229B, SSB, MLLT1, CALM1, ASPDH, SRGAP3, AP5Z1, LRRC73, VPS39, IGSF8, OLR1, NUDT4, H2BC12, TRMT61B, SYNPR, SURF6, RTN1, ARPC5, PIP5K1C, NOPCHAP1, LY6H, SLC47A1, CRYZ, TMEM126A, VAMP2, SLC27A5, ACVRL1, ITGB1BP1, CPVL, GHITM, BAP1, CFAP36, ABHD3, N4BP3, PPP2R5D, ENHO, FXR1, GID8, INCENP, KARS1, FGFR3, C8orf82, MAP2K2, ATP5MC3, KCNT1, BRF1, C19orf47, H2AZ1, BIN1, CCT4, ANKRD35, ST3GAL6, TIMP2, FUBP1, VPS35, MAF, ATP6V0E2, PJA1, RPL34, CCDC137, SEZ6L2, ZMYND8, TRIAP1, PRKCG, KLRG1, TPD52, TMEM258, CCDC136, HSP90AA1, B4GALT7, SHISA5, ANXA11, TSC22D4, PDE8B, KIAA1549L, TTLL12, GSG1L, CDK16, INPP5F, PAPOLA, ABTB1, TBC1D10B, PLIN1, GPATCH3, GNAL, SLITRK5, DSTN, DUSP16, NUDT21, NACAD, TSPAN19, RIMS4, TPI1, COX7C, PPP6R1, FGF14, MCM3AP, HNRNPA3, CNDP1, EIF4A2, CCM2, TENT5A, NKIRAS1, KLHL29, TOX3, MRPS14, RAB11FIP4, PRPSAP1, GPC1, OSBPL8, TTC9B, CDH13, PTPRU, EFNA5, KAT6B, CCDC32, SLC25A22, HSP90AB1, YY1, VSNL1, ISCA1, UNC45A, UBE2M, CA8, HYOU1, HNRNPC, VAT1, DDX51, SPTAN1, GNAI1, KIF21B, DYNC1I1, SPTBN4, MGA, MED16, PLEKHA1, SLC27A4, PLBD2, ZER1, NAPA, XBP1, JOSD1, KCNQ2, GAB1, MTX2, NOVA1, MGAT5B, SELENOK, PCBP1, PPP2R5E, MVK, VPS4A, MAN1B1, HSPA6, TUSC2, GLCCI1, TIMM22, COX7A2, CTXN1, ATP5MC2, TMEM250, VSTM2L, PPP1R9A, NPLOC4, FBXO34, HGSNAT, CREBL2, PTGES3, MRPL50, LIMK1, PYGO1, CAMTA1, EIF3E, DHRS12, ATCAY, ZFTRAF1, NPTX2, CTSF, KCNK1, MATR3, FLYWCH1, TSPAN13, YIPF5, NDUFC1, HACD2, UIMC1, YWHAH, CLK1, RGS10, STX1B, GCC2, ATP6V1D, AP2A1, PITX3, TDRD9, ST3GAL4, ADD3, THAP2, DDX3X, MT-CO1, NOXA1, HR, ARID4B, GFPT1, CPSF4, PYGL, ADISSP, PABPC3, FAM8A1, CREM, ATOSB, CCNQ, POPDC1, HSD17B4, KEAP1, INSIG1, IPO13, LYPLA2, PPP2R2C, CNN3, CLEC11A, PRKCSH, ARFRP1, ACYP1, PM20D2, RPL18A, ZNF610, ACADVL, AP2A2, API5, ANKRD13C, AP1M1, CLIP2, FAM13B, ATP5F1D, SRM, HSPA4L, MARK3, TMED3, NACA, ARLN, RRAGB, THOC2, PSMD9, PCDH20, RAP2A, CAMK2N2, TNRC6B, PALS1, FBXO2, DRD2, TAOK2, COX5B, NDUFA5, RPL26, RNF187, PKD1, NECTIN1, SPTLC2, SEC61A2, PLEKHA5, EEF1B2, ZNF414, GSDME, DEDD2, HSF1, TMEM179, TMEM151A, C1QBP, VPS37D, NFASC, ERMAP, TRIB1, CD200, PTPRD, SORBS3, PHYHIP, PSMD3, NIPA1, GPX1, MRPL46, MRPS6, RNF168, IFT56, GRN, GPRC5B, CHAC1, ARMCX2, CSRNP3, CTNNB1, ITM2B, ATAD3A, SLC38A7, CD58, NPRL3, GLRX3, ARHGEF17, DYNC1H1, CD74, PNPLA7, PGRMC1, TIPARP, AGAP3, HERC4, MRPL48, PODXL2, TSPOAP1, CANX, DPM1, ANKRD44, UXS1, BBLN, LAMP2, GNAS, GAS6, MIA3, ZC3H11A, SIGIRR, KLC2, SCYL1, PPP6R2, CEP41, CPLX1, DNAJC5, PRKAR1A, SH3GL1, SIK1, UBXN8, MID1, ZYX, KCMF1, FIGN, HGS, MAPK9, FGFR1, BCAT2, PNMA6A, ZNF507, SH3BP5L, FKBP4, NFIL3, CEP170B, CAPNS1, CCT8, CHIT1, SLC12A7, ASB13, FAM168A, RSPO4, DIPK1B, TMEM145, PLOD2, VIM, RAB3A, STRIP1, ATP9A, GNG4, RPL19, NMT1, TRAPPC9, GNAI3, NYAP1, ATP6V1A, WNT5A, HPRT1, AARS1, BCAP31, PUS3, RIMS3, ST13, ARHGDIA, PPA1, AMER2, ZDHHC8, SLC38A2, VAV2, PPP1R15B, COL4A2, NRSN2, CBS, CPSF7, EID1, DNAJB6, TSPYL1, GPR63, CPOX, EWSR1, HAPSTR1, TPP1, GUCY1B1, HACL1, MLST8, PTPN3, ARMCX3, PLAAT3, GLI4, TOM1L1, SOX11, RCC1L, ANXA5, SPATC1L, PCBD1, MOCS2, PRMT1, SGTA, HECTD1, EFR3B, TMEM259, CISD3, LMTK1, HSPE1, CSDC2, LMOD3, POMT1, CRTC1, DBNDD1, ATP5F1B, RNF182, USF2, NABP2, CMC2, FXYD1, BASP1, TASOR2, ZBTB20, RIIAD1, FSTL5, VAV3, TMEFF2, SULT2B1, HS3ST2, PCP4, IRF2BP2, PLAUR, NDUFV1, EIF5, PDZD7, SPRY1, CD164, MYCBPAP, DPH5, CAMTA2, SERP1, DENND6B, DNM3, CDC42, PYGB, DAGLA, UNC50, POMC, EVI5L, PRKACA, ITCH, ENC1, SPART, XAB2, SDHB, PNN, STARD4, NPC2, NCBP1, SMIM29, CSTPP1, TNFRSF25, SLC9A1, GPRC5A, CREG1, TMEM42, PTMA, YWHAQ, TRIM23, TMEM132A, YIF1A, ARGLU1, THY1, NDUFB4, THOP1, INA, TMEM120B, GNA13, TTYH3, TMEM175, PAQR8, AKAP10, LDHB, PHF5A, DLGAP3, PTPRN, CALM2, SEC62, RABL6, PPP3CA, OGDH, SCN2B, CACYBP, RASL10B, NUMBL, RASGRP2, SIL1, LENG8, VAT1L, GRIK5, MT1G, AREL1, SMC2, SPRYD3, RAB40C, RHBDD2, POLD3, JTB, LYNX1, PCSK1, CEND1, HSP90B1, SLC25A5, DYNLT1, GRINA, ATP1A3, ZBTB45, EEF2, ST6GALNAC6, RANGAP1, UQCRB, CBX6, ACKR1, PTPRJ, XIAP, LMO4, USB1, WASHC5, BCAP29, RAB1A, LSS, PCDH18, AZIN1, PELI1, TH, FERMT1, SNAPC2, FOSL2, RGS22, EIF4G2, HSPA8, TRIM2, LRFN3, CALY, IER5, TAOK3, KMT2D, ATP6V1C1, CIAO3, GRIPAP1, SUPT5H, GALNTL6, DGCR6L, RPTOR, IRF2BPL, FOXO3, INSYN1, CADM1, LEPR, PCDH10, CCDC24, ARFGAP1, MAPK3, POM121, HAGHL, PCNX3, NDUFAF4, TENM1, SPI1, MGARP, ENTPD6, MARK4, ZBED11, RPL31, PTP4A2, SCOC, ERLIN2, CPNE8, SERPING1, ECE2, NRBP1, CBR1, PLS3, ADCY5, DPF1, CCT5, PLEKHA2, CHGB, ELFN2, ANXA2, PIN1, HPCAL1, PRDX1, SET, RAB35, CERS4, ZNF83, C1GALT1C1, SNX3, RRP15, SRRM1, UST, TSLIG3B, VPS50, CRLF1, RHOT2, B4GALNT4, RO60, CXCR4, CNTLN, DNAH1, SRCAP, BAK1, MAP3K9, SF3B5, RPS27, ZNF568, INF2, TBC1D17, MAPK8IP2, DYRK1B, RND2, DLG5, SPG21, LMBRD1, SBF1, JAG2, ATP5MJ, NTN4, RSU1, SEZ6, MAP2K4, GPNMB, ABHD17A, DAPL1, MAP2, RNF130, RPS23, CTDNEP1, DEK, FBXO32, PPP1CA, ATP13A2, KCTD17, CSNK1G2, IFI6, BTF3, DBNL, ACLY, ACTR1A, BHLHE41, FAM131C, HNRNPH1, MAST1, RPS6KA1, RBPJ, IKZF5, SDCBP, RAPH1, CAMK2B, NFE2L2, OPRL1, NHLRC2, PAXBP1, CAPN1, TMEM229A, BRD9, SUCLA2, BCAS2, RFTN1, NFATC4, ERMN, MID2, PAICS, NSMF, AURKC, DMTN, RPL13A, PIGQ, STMN1, FASN, SLC66A2, ZFHX3, HID1, TYMP, CCDC85B, SPTB, MTCH1, DEPTOR, MT-CO3, SNX18, SEMA4D, RBM26, CIRBP, APOL2, CXCL2, KCNIP3, ACTN4, SLC25A11, ADARB1, GSTZ1, HECA, SRP14, CHMP6, STK11IP, KDM5C, APBA1, AEBP2, CCNI, RPS13, BEX3, PKD2, FBXL19, FTL, PLP1, NSL1, REEP2, PPP1R12C, TIMM13, PPP1R9B, BSG, SNCG, SOX6, LRFN4, B4GALT2, POLL, TRAF7, ABCB9, GDPD5, CARM1, ALDH2, RTN4, SNAPC5, MKRN1, RRBP1, AMN1, B3GAT3, PNMA1, COQ10B, BAD, BRSK2, BBX, FAM107B, SYT3, GPX3, SMARCA2, HDAC1, LY6E, FBXO44, SEMA6B, ALOX5AP, DPYSL2, STARD3, ZNF362, CHI3L1, BTBD2, UFC1, FZR1, CNTN6, INTS1, COBLL1, DTX3, ADM, VPS9D1, RPS7, MAPK8IP1, KCNN3, S100A4, SKIDA1, FKBP8, RANBP3, HTR5A, ARV1, ESD, ANKRD13D, ATP2A3, ANAPC2, PAM, STAMBP, CD320, SHISA4, CES3, RTF1, UBB, MT1H, UBA3, CLTB, PHLDB1, SMARCD3, ARHGAP44, KCNAB1, NSG1, BTG1, GTF2E2, PRIMA1, GRK2, TPMT, LDB1, ADRM1, MTO1, ANKRD36C, APOD, DYNLL1, TTLL7, EPM2AIP1, ACAP3, PHYHIPL, SIN3B, DNAJB9, CTIF, EIF4E, RAB5B, NOC3L, EIF1, DAB2IP, REX1BD, JOSD2, ASPHD1, LAPTM4B, OSBPL5, LRRC69, CYB5A, ADGRB2, ATP1B2, PFN2, PPP2R5B, BRI3BP, KCNJ2, COX6A1, KLHDC3, GBE1, SLX9, SHARPIN, KCNAB2, TRPM2, PLEC, CA11, TBC1D20, CLCN4, RPL10A, SAT1, TCEAL5, CDR2, PHACTR2, ADGRL1, KAT6A, IAH1, TMEM222, CSK, ENAH, MGAT5, FRMD4B, TADA3, ARL8B, PICK1, CHIC2, VBP1, HTT, ANXA6, NDEL1, EXOC3, PADI1, ATP5PD, ARHGEF11, PRPF19, TELO2, SERBP1, ZDHHC24, SHC2, ETS2, UBE2O, MSR1, LRRC8D, COL18A1, INPP1, RUNX1T1, SLC38A1, SFRP5, TOM1L2, GBF1, CHRNA4, COX14, ZNF219, CAMK2N1, RTN2, TMED2, SSTR1, PPID, COX5A, PINK1, CTBP1, PDHX, UQCC6, MIB2, PPP1CC, EDIL3, VWC2, RASD2, MRPL41, FHL1, ROGDI, HTR2A
Column: Table_3.XLSX-padj_0_05_RPKMcontrol_1-refseq_Name
Caption: genes were more highly expressed and 565 genes were expressed at a lower level (**Supplementary Table 3**)  Click here for additional data file

Genes (140): GET3, NRIP2, BLVRB, LMX1A, SMPX, PLPP4, FKBP4, MAP1LC3A, TUBA1B, GPN1, SNCG, STK32C, PTMS, ERP29, CLEC11A, CCDC78, F12, YIPF4, THAP7, SEPTIN5, GPNMB, PTPA, C1orf216, MCOLN1, MT1H, ACAT2, SPATA33, IGFBP4, GRN, RIMS4, PSMG3, KCNA1, SNCB, TELO2, RBP4, ZDHHC22, EPN1, SLC29A4, MPDU1, ATP6V0D1, CHIT1, CACNB1, ZSWIM9, EBF4, PAF1, PEX16, REEP2, CDC37, STX1A, HAS1, NEIL2, RNF19B, RPS9, JOSD2, RETREG3, ITGA3, SHF, TLE5, AURKAIP1, CERS4, MFSD12, CHGB, NDUFV1, IFI27L1, PCP4, TPPP3, MRPS34, ARFIP2, ZNF703, USP5, TFPT, TMEM205, UQCC5, TUBB4A, TOLLIP, PPP1R37, HSPB1, PIH1D1, NRDE2, TKT, LTBP3, MIIP, RNF187, ENC1, KARS1, LENG1, NKAPL, TSR3, BCL7C, FADS3, DAPK3, SYP, EXOSC4, YIF1B, CFAP410, KLRG1, TSR1, MUL1, STIP1, ATP13A1, CLASRP, POLD1, TP53I11, ANXA2, LY6H, KLHL22, UQCC3, BORCS6, UPF2, NMB, UQCRHL, DHX37, PPFIA3, SF3A2, TOMM5, PRDX2, CORO1B, CLEC2L, HS3ST2, HOOK2, IRF3, PTGR1, OPTN, MAPRE3, RAB33A, TBKBP1, AAMP, STMN4, RPH3A, CARTPT, NMT1, ACHE, ACOT8, ERGIC3, SRPX2, C19orf25, COA7, MAP3K10, PRDX5, NDUFS7
Column: Table_2.XLSX-padj_0_05_RPKMcontrol_1_FC_1_5-ensemblID
Caption: level and 1029 genes were expressed at a lower level compared to healthy controls (**Supplementary Table 2**)  Click here for additional data file

Genes (142): REEP2, AURKAIP1, MIIP, PPFIA3, TOLLIP, CARTPT, RAB33A, NEIL2, MT1H, CLEC2L, C1orf216, THAP7, MUL1, ATP13A1, RIMS4, MAP1LC3B2, TBKBP1, GPNMB, NDUFS7, CORO1B, NRDE2, CHGB, AAMP, FADS3, NMT1, BLVRB, BCL7C, PIH1D1, SPATA33, TUBA1B, LY6H, ERGIC3, RBP4, MCOLN1, ACOT8, ANXA2, TELO2, ARFIP2, CFAP410, NMB, RPH3A, STMN4, C19orf25, TMEM205, IRF3, RASL10B, PTMS, PRDX2, ENC1, TOMM5, UQCC3, HOOK2, CERS4, EBF4, NDUFV1, LTBP3, ITGA3, RNF19B, KLHL22, HS3ST2, BORCS6, DHX37, PEX16, LENG1, SNCG, PLPP4, SHF, ATP6V0D1, SMPX, ZNF703, TPPP3, TSR3, MPDU1, RPS9, MAP1LC3A, UPF2, PAF1, TSR1, PTPA, ACHE, CLASRP, KLRG1, PCP4, FKBP4, SLC29A4, MRPS34, GSTT1, PPP1R37, STK32C, HSPB1, ZDHHC22, CCDC78, GET3, RAB35, UQCC5, LMX1A, F12, ACAT2, TP53I11, SNCB, EXOSC4, PTGR1, EPN1, GPN1, SF3A2, SRPX2, GRN, MAPRE3, RNF187, NRIP2, CDC37, SYP, CACNB1, CLEC11A, ZSWIM9, DAPK3, USP5, IFI27L1, STX1A, YIPF4, POLD1, ERP29, JOSD2, NKAPL, CHIT1, TUBB4A, RETREG3, PSMG3, TKT, HAS1, STIP1, KARS1, MAP3K10, OPTN, YIF1B, KCNA1, PRDX5, TLE5, IGFBP4, COA7, TFPT, MFSD12
Column: Table_2.XLSX-padj_0_05_RPKMcontrol_1_FC_1_5-refseq_Name
Caption: level and 1029 genes were expressed at a lower level compared to healthy controls (**Supplementary Table 2**)  Click here for additional data file

Genes (874): CD40, TYROBP, DPY19L2, RGCC, VAMP3, LRP6, CTU1, ALG13, CNDP1, LIN54, PPARA, GOLIM4, ZSWIM6, CEBPD, RPS25, USP30, INTU, ABCA1, PMP22, KCNJ2, EYA1, FOLH1, NR2F2, CNTN4, GASK1B, KCTD3, ERI2, SLC1A2, TP53BP2, PRELID3B, LRRTM2, CLDN1, IL33R, GMNN, NEUROD2, NPC1, ZEB2, KCTD5, SP4, BCAS1, ARHGEF10, CTNNA1, SLC4A4, RARB, ZMYND12, ADGRL2, S100A8, EBF1, APOC1, RAD51B, IL33, MAP7, BAALC, STOM, LCA5, TF, NXT2, CCDC80, ING5, PITPNC1, DHRS3, MTM1, IVNS1ABP, PSRC1, GATM, PPP2R3C, PTTG1IP, ACKR3, COL4A5, ZNF326, CSAD, MCCC2, KLF15, FOS, DECR1, CD58, SFR1, SEMA6A, BRAT1, NHLRC2, ZNG1B, RGS10, SUSD6, NUPR1, CHRNA2, KDM4C, AKAP1, PCDH15, SLC44A1, SLC7A11, CTTNBP2, ATM, LRIG2, SERBP1, PRR18, SS18L1, PREX2, GJA1, ACSM5, SLC16A1, MAP4K5, SCN9A, ITGA6, TWIST1, EFHD1, MIX23, EPB41L2, ATP1A2, GADD45B, PTN, A2M, QKI, MT1M, RDH10, AMOT, WLS, TIA1, FLT1, HEY2, MLH1, IFT70A, FCGR3A, ATG4C, MYLK, WDR36, S100A1, CREBZF, EDIL3, SYNJ2BP, CEP95, ZNF736, CRIPT, STXBP4, PODXL, SLC30A1, DEPP1, NECAB1, ID4, NLGN1, PLP1, LMO2, IFITM3, RBMX, ATP13A4, SLC37A3, H3-3B, ID1, DPY19L3, ADAMTS1, PLAGL1, DDX5, MTMR12, BMPR1B, CFAP221, MKRN2, TMEM220, ZNF302, SMCHD1, N4BP2L2, CCDC186, NIN, NPIPA1, RGS5, TAAR5, DERA, MYCBPAP, TPM1, MAGT1, PXK, CCNL1, PRRG3, TSHZ1, FNBP4, CPNE3, TFCP2, AFMID, PCID2, KBTBD8, EPB41L5, SAMD4A, ELF2, GPM6B, MDM4, KLHL28, ATL3, NASP, GNL2, PLAT, TEX30, GCA, DMTF1, LRP4, SNX22, ITGB8, DRC11, IQCK, SLC9A9, SOX9, VSIG4, PLPP3, LUZP2, ITGAV, ASCC3, CHD1, BCAM, CCNT2, IPMK, HERPUD2, EPAS1, SF3B6, C1QTNF3, SLC30A10, COLEC12, PPP2R5A, ECI2, HLA-DRB1, EDRF1, PLEKHH1, ZNF493, TANC1, GLUD1, PALLD, CD53, IGFBP7, FGF1, CCDC14, RFX3, TRPM3, ZNF436, COLGALT2, ABCG2, ARL15, ETV1, MEIS1, GALNT7, UNC13B, FSTL1, HMGN1, LDAH, RASSF8, S100A11, GLDN, MED14, PEX12, PIK3C2A, DLG1, RPS6, GABPB2, HOPX, RCOR3, MAK16, KCTD12, SMG1, PAPLN, PTPRJ, PAPSS1, RYR3, ADGRF5, BTN3A2, TIMP4, SEPTIN10, MTHFD2L, VPS54, TUBB6, OXTR, FAM135A, LGALS3, EOGT, TCF7L2, C1orf54, MOBP, GLYR1, XYLT1, LITAF, CMTM6, IFT81, PUS7L, METTL18, TCF4, HEYL, MED13, ARMC10, PLSCR4, ZNF532, AQP4, KAT2B, ARFIP1, ANO8, AHCTF1, INTS6L, LRRC40, TASOR, CENATAC, LATS1, KCTD4, PHGDH, RHOBTB3, NECAP2, TIMP3, SPOCK1, EXOSC8, RGS17, YAP1, ADHFE1, SLITRK3, ARAP2, AXL, ZFYVE16, ZNG1C, IFT56, TRIM22, CLDND1, SPIN2B, MT2A, SLC11A2, ERI1, ANKRD10, SLC39A12, GLTP, RBAK, RIMKLB, RBM3, REEP3, ZNF700, CIAO2A, CARD8, ABCA9, ZNF510, CAPN7, C1orf53, SLC15A2, TJP1, CREB1, FCER1G, NR3C1, HHIP, DLL1, PDE10A, GSAP, C1QB, GBP4, MYO1E, TOP6BL, NFIA, MT1E, MAF, ULK2, FNBP1, CSGALNACT2, TGM2, ATP1B2, TMEM165, MYBPC1, ZNF503, PRMT9, SLC2A5, AMER1, KCNK1, FGD4, GRAMD2B, SERPINF1, ZNF662, PLCE1, RAB30, CLDN10, MSN, TRA2A, ELK4, TRABD2A, GATAD1, NCAM2, MAOA, RPS6KA5, NFYB, DIPK1A, MTERF3, CPVL, PSMC1, IFI27, HLA-DRB5, LSM14A, CRY1, ZFP36L1, QSER1, CNTNAP5, PHACTR4, PTPN13, TBC1D23, YTHDC2, CA12, SUCLG2, SCARA3, ZNF844, SIGLEC10, EMP1, TCTN1, DOCK9, SFT2D1, CD9, MYO10, NPAS3, GMFB, PON2, THYN1, ACAA2, MGST1, SRI, GPR34, KCNJ3, NPIPA5, TP53INP1, H1-2, PLCH1, ARL13B, C3, MEGF10, LRRC58, WDR27, TMEM68, TJP2, LARS2, ZNHIT6, SH3BP4, ZNF35, CASP8AP2, PKNOX1, RNF141, GRIK2, RBP1, KLK6, RPS27L, CDC14B, MAP3K2, HSD17B6, ABCA8, F3, PRKD3, PPIL4, SLC16A9, PTPDC1, PPP4R1, OSBPL1A, ZNF211, SETX, CLDN11, CALD1, DCBLD1, TMEM38B, EMP2, SLC23A2, SEC14L1, ERMN, ZNF529, PARP9, UFL1, TCF12, HLF, TMEM47, DPY19L1, GJB1, SASH1, GIMAP4, TPCN2, SDS, PAPSS2, ZNF518A, TADA1, FMNL2, S100B, ITGB3BP, LRRC32, FAXDC2, AMY2B, NR2C1, LRIG1, RFC1, PMP2, USP16, GRM3, SENP7, NAV3, ALDH9A1, WTAP, PDE6B, DIPK2A, ST18, ASB5, NTRK2, GPR37, SRSF6, TFRC, HERC4, ERBIN, CDK19, CA5B, PRPF38A, NPAT, MAPK14, SESN3, RAB5B, S1PR1, MCM7, TMT1A, BAMBI, FOXQ1, LIPT1, PRCD, PDE4B, LRCH3, MFAP3L, FAN1, GABRG1, HCST, WASHC4, METTL21A, ABCB1, TRMT9B, RFX4, TMEM181, BTBD7, SYPL1, APOD, BNC2, CEP44, ARMCX5, GNG12, AMFR, ZNF83, SORT1, ZNF404, HACD2, AGO4, STK32A, WAPL, JMJD1C, TMTC4, ZNF281, AGT, MAPK4, GIMAP7, KLF3, ZNF708, TAF4, MFSD8, PIK3C3, CNP, LIPA, STK3, ABI3, TPP2, OTUD7A, GNG5, ZNF280D, SLC1A3, HEPH, N4BP2L1, KLF4, CCDC88A, PLSCR1, PCDH9, ZFYVE21, EDNRB, RBM26, EFEMP1, IFI16, SPRY2, CAT, KLF9, GGT5, RNF2, SORBS1, FIBIN, CTBS, NEK4, DICER1, OTX2, IQCB1, CYP4V2, FKBP5, RAB31, CX3CR1, CARMIL1, DPP10, DUSP6, ANLN, STAG2, IQGAP1, MISP, MED13L, C1orf198, AMER2, MCCC1, ARID3A, CBLB, SHC4, NAA35, TAMM41, SPARCL1, ITGB1, DUS4L, SLAIN1, HIPK3, TNR, MAL, LIMS1, BIRC6, PDE1C, ELMO1, TMEM125, PFKFB3, FNDC3B, MNT, PLIN3, ZNF160, LAMP2, SERPINH1, PTPN12, ARMC2, ZNF75D, CPEB4, TGIF1, CLIC2, RNASE1, GOLGA8A, NRBP2, CFH, GJB6, FGF23, CLK1, NFE2L2, DENND6A, SP100, RASGRP3, MSANTD2, PTPN2, ELOVL7, ARHGDIB, PLEKHB1, BTAF1, GGTA1, COG2, PKD2, FUBP3, CTSO, DONSON, ZNF536, YES1, GALNT15, ADD3, ZNF711, PDLIM5, CASP1, ZNF273, HTRA1, ANXA3, CA2, USP21, SCD, LHFPL6, PLCB1, ITPRID2, RIDA, KANK1, GPAM, SRSF12, COMMD2, XPC, VWF, ADIPOR2, TM4SF1, RAB12, TBC1D12, HADHB, CCNC, CAV2, ARGLU1, IDH2, ETNPPL, PNISR, GPHN, SRXN1, RAD52, TYMS, MT1X, ADAM10, ARL6IP6, LRRC69, G0S2, MIS18BP1, SRGN, SLC14A1, MAN2A1, HAVCR2, DYRK2, ANKRA2, BBOX1, ITM2A, CREBRF, LGR4, SLC25A43, FN1, XAF1, PCNX4, ERMARD, CTSH, TMEM123, ABCA10, FCHO2, VAMP5, LAP3, IFNGR1, GPCPD1, THEMIS2, CNN3, EMSY, PUS1, HNRNPH1, SHPRH, MEF2C, ABCE1, MTARC2, OSBPL11, SNAP23, NLGN3, HS3ST1, AIDA, SNRPA1, ANTXR1, NFIB, MSX1, PDK4, EVI2A, FNBP1L, USP1, VIM, SGMS1, RESF1, S100A16, HES1, NOG, MARCHF7, SPARC, TMEM144, PADI2, PSAT1, KLHL5, UBN2, SCRG1, MYH9, RECK, KRT10, SNX9, IBTK, GPD2, CRIM1, CYP24A1, UGT8, ANO6, MACIR, HECTD2, GABRB2, BCL2, ANAPC4, ICE2, FGFR2, PHF8, GNG11, HSPA2, PNPT1, JCAD, RAB27A, SOX2, ADAM9, RBL2, EN2, ZNF169, OGFRL1, RASSF2, MT1A, MAD2L1, ZFP36, CYBRD1, CNTRL, SPRED1, LDB3, SLC30A7, MOB3B, THUMPD2, CD74, COX7A1, SLC35B3, SEPTIN2, POLK, HYCC1, IRAG2, LHFPL2, SMC3, HIP1, ADRB1, NAALAD2, DOCK10, WSB1, AMMECR1, SNX5, RFTN2, PDE7B, MOSPD2, BEST1, ANXA5, ZFP28, FAT4, CEP192, STRN, ICAM2, WRN, RORA, RAP1A, FNDC3A, PTPRZ1, BNIP2, NOX1, BMP7, SH3GLB1, MAP3K8, HNRNPF, PGAP2, TRPS1, CNTN3, SYNM, RAB3B, CNTNAP4, DCN, STYX, ZCCHC24, NPL, AIFM3, RHOU, SECISBP2L, SPDYE3, KLHL32, CCDC66, CAAP1, ZNF112, ATP13A3, MAGI2, SNX18, NPHP3, ACSL1, POU3F3, XRN2, GLUL, HMGN3, B2M, TMEM100, EYA4, FAM184A, FAM171B, CNOT6, TMPO, HIGD1B, ZNF133, MMP16, OPALIN, TSGA10, CLIC4, LIX1, GK, DDX6, RIN2, IFITM2, EFNA1, ZNF92, SLITRK2, LIFR
Column: Table_2.XLSX-padj_0_05_RPKMcontrol_1_FC_-1_5-ensemblID
Caption: level and 1029 genes were expressed at a lower level compared to healthy controls (**Supplementary Table 2**)  Click here for additional data file

Paper: PMC8632647 (part 3 of 5)
